Paper: PMC10765009
Gene lists read by software from the paper's tables and supplementary files (Rummagene). Names were converted to human gene symbols, whatever the organism studied; row order is not kept.

Column: main.nxml--Disease
Caption: causal effects of mitochondrial gene expression on IBD and its subtype are presented in **Table 1**  Associations of genetically predicted mitochondrial gene expression with inflammatory bowel disease and its subtype in Mendelian randomization analysisInflammatory bowel diseaseFDPSMRPL23PARK7CISD1TUFMMTX1MRPL20BCL2L11PMPCACrohn's diseaseGPX1BADDAP3MARS2MFN1ATP5MDHEBP1Ulcerative colitisNDUFAF7GLDCPDK1ME2ACADMABHD11SLC25A11REXO2
Genes (24): NDUFAF7 ACADM REXO2 CISD1 MARS2 TUFM DAP3 MRPL20 MRPL23 MTX1 HEBP1 PARK7 ME2 GLDC BAD PMPCA PDK1 BCL2L11 FDPS MFN1 GPX1 SLC25A11 ATP5MK ABHD11

Column: mmc1.xlsx-Table_S2-Unnamed_2
Caption: Supplementary materials
Genes (115): GPAM MRPL36 MRPS21 MACROD1 TMEM177 THEM5 MRPS33 PARS2 EXD2 D2HGDH NDUFS2 SIRT3 PNKD HINT1 HPDL NDUFV3 PRDX2 RMND1 SHMT2 CPT1C GLYAT AGXT2 MRPL20 LIAS IBA57 MTHFD1L ABCB10 ACOT7 UQCR10 PPA2 ME2 IDI1 THEM4 CHCHD5 HTATIP2 MLYCD CISD1 PDHB ADCK2 MRPL34 TST ATAD3B TAMM41 PARK7 ACAT1 MRPL48 SLC25A33 DMPK NT5DC2 GLS2 RFK MCCD1 AGK NDUFS3 POLRMT ECHDC1 LETM2 NDUFAF1 DHODH ACSL1 AURKAIP1 C8orf82 DLD BCL2L10 MRPS11 GPX1 TXNRD1 MCL1 MSRB2 ADHFE1 DNLZ ALAS1 TMEM186 BOK MDH2 GRPEL1 OXNAD1 PRDX5 CHCHD3 TOMM6 MTIF3 FIS1 MSRB3 COX7B2 SCO2 DNA2 MRPL37 TOMM40L ACP6 SFXN4 PLSCR3 PGS1 LYPLAL1 COX8C LAP3 SLC25A28 AIFM3 TOP1MT CYB5B ACOT11 MSRA MFN2 OXR1 MRPL9 TSPO MRPS15 ACADM REXO2 DNAJC4 FBXL4 MTFR1 MRPL18 PMPCA DGUOK ACSL6

Column: mmc1.xlsx-Table_S3-Unnamed_2
Caption: Supplementary materials
Genes (180): AKAP1 MRPS11 GDAP1 REXO2 COASY RSAD1 TIMMDC1 MRPL43 TMEM186 NDUFS6 AMT PDHB PDK2 PGAM5 AGPAT4 PNPT1 MRPS27 METTL5 SLC25A28 COX16 NIT1 ACSL6 MRPS23 CARS2 MRPL10 AIFM3 GUK1 ME2 ACAT1 PINK1 SFXN1 PPIF LYRM7 HINT1 HMGCL ME3 DCXR NDUFA13 CLPB NDUFAF1 MTFR1 MTO1 RMND1 TXN2 RDH13 CA5A SPG7 CBR4 DNLZ NEU4 NIPSNAP3B AGPAT5 MRPL40 AURKAIP1 MRPS26 CBR3 PXMP4 SUCLG1 PDE2A OAT UQCR10 MRPL33 DLD GOLPH3 BCL2L10 DMPK CAT SDSL MRPL54 CLPP HIBADH ISOC2 SLC30A9 C8orf82 PDHA2 CPT1A THG1L FARS2 LACTB NUDT8 PET117 IDI1 SLC25A1 OXCT2 MCL1 ARF5 IMMT DNAJC11 BNIP3 MRPL15 MRPL9 MLYCD TRAP1 COMT ACSF2 TRUB2 SLC25A24 ACSF3 MRPS21 ALDH2 SIRT4 RHOT1 COX4I1 MTIF3 IDE PARK7 SLC25A48 COX11 CHCHD2 VARS2 DMGDH TIMM50 NMNAT3 GPX1 SLC25A15 ATAD3A NIPSNAP3A PHYH PPOX PDHX RARS2 MRPL28 ACADSB PNKD MRPL19 GRPEL2 ACOT7 UCP1 FKBP10 MRPS9 COQ10B SLC25A27 CISD1 CPT1B HSD17B8 ACLY SAMM50 MRPL36 L2HGDH RHOT2 TXNRD1 ACOT11 SPHKAP GHITM CPT1C MCCD1 SUCLA2 ACADS PPTC7 ALKBH7 NUDT19 SLC25A10 CYP11A1 ABHD11 ACADVL MRPL20 MRPL34 UQCC4 MTHFD1L TMEM65 TARS2 MRPL42 MRPL23 POLG2 HSD17B4 ECHDC1 SCO2 CASP9 UCP3 SARDH PPA2 ISCU PGS1 TIMM22 TOMM7 SPATA20 MRPL44 PMPCA GPX4 SPRYD4

Column: mmc1.xlsx-Table_S4-Unnamed_2
Caption: Supplementary materials
Genes (93): FTH1 LYPLAL1 AURKAIP1 VARS2 DNA2 PGS1 SLC25A38 CRAT ACSL1 MRPL38 MTIF3 D2HGDH DNAJC4 BCL2L10 SLC25A24 SPG7 FBXL4 MRPS14 MCL1 MTHFD2 MRPL20 PARK7 ACOT11 MRPS17 MRPS15 SFXN4 NDUFS2 MRPL27 ALDH1B1 SLC25A28 ACADS GPX1 MRPL55 DNLZ DHODH COX19 GUK1 GLDC SDHAF1 PPTC7 NDUFS3 C8orf82 ACSL6 MLYCD HEBP1 GRPEL1 RMND1 TMEM177 MCCD1 TSPO ABCB10 PNKD HINT1 SLC25A48 CISD1 GCDH PRDX2 MACROD1 SLC25A44 GATM LIAS MSRB2 CARS2 RARS2 OPA3 TXNRD1 CYB5R3 TSTD1 PMPCA LACTB MTHFD1L OAT MSRA SARS2 COQ3 BOK DMPK MRPL33 HSD17B4 LYRM2 ARF5 SURF1 CHCHD6 ACOT7 FARS2 MRPS23 MRPS18B POLRMT UQCR10 BCL2L11 ADHFE1 ALDH6A1 ASPNAT

Column: mmc1.xlsx-Table_S5-Unnamed_2
Caption: Supplementary materials
Genes (145): PARK7 MACROD1 SPR MMAB ETHE1 ACOT11 NDUFS8 MOCS1 BAK1 LDHD DNAJC11 SLC25A10 GLOD4 GPX1 TIMM50 SLC25A33 ALDH3A2 COMTD1 PTCD2 CARS2 VARS2 THG1L PLD6 CISD1 GPX4 SLC25A48 CKMT2 MTCH1 CASP8 PDK2 ETFA NIT2 MRPS14 ACLY NIPSNAP3A ACSM3 TSTD1 AGXT SCO2 RDH13 AURKAIP1 SCP2 GHITM MRPL55 METTL8 GUK1 RHOT1 MCCD1 OXCT2 ACOT2 TRAP1 SPTLC2 FBXL4 SARDH TMEM186 PDK1 FHIT ACADS AGPAT5 MRPL20 ADCK1 PMPCA IBA57 MSRA NDUFAF1 CPT1C HPDL FECH LIAS FKBP10 TRMT1 NNT HMGCL LARS2 SLC25A37 PPIF TXNRD1 DNLZ ECHDC1 ACAT1 OGDHL ATAD3B PDHA2 GRPEL2 MRPL54 SLC25A24 CYB5B NDUFS6 CPT1B ME3 AMT BNIP3 HINT1 NSUN2 MRPS27 UQCC4 OXR1 BDH1 MTHFD1L MRPL44 NT5M DHRS1 ADCY10 DLD NLN ACSL6 MRPS18B GTPBP3 NUDT8 BCL2L10 SPATA19 HAGH ISCA2 AKR1B10 CYC1 DMPK SLC25A16 MRPL34 ATAD3A PXMP4 LACTB RPUSD4 SLC25A28 RARS2 METTL4 MRPS11 CHCHD5 PRODH COQ5 ACADSB CRLS1 PARS2 SLC25A19 METAP1D BCL2L1 COX11 UCP1 MCL1 PGS1 COX4I1 NEU4 MRPL9 MRPS26 HSD17B8 MRPL36

Column: mmc1.xlsx-Table_S6-Unnamed_2
Caption: Supplementary materials
Genes (105): HTATIP2 PMPCA C8orf82 TIMM13 DCAKD SLC25A28 CYB5B THEM4 GPX4 IBA57 PDK1 PGS1 BCL2L11 MRPL20 TFAM SAMM50 AGK DNLZ ACAT1 MRPL48 MSRB3 RHOT1 THEM5 OXNAD1 DMPK NDUFV3 HSD17B8 NT5DC3 GPAM GRHPR ACOT7 MRPL37 ISCA2 MTHFD1L EXOG PDF BCO2 GRPEL1 TIMMDC1 VARS2 LETM2 MRPL28 PLSCR3 NDUFS2 ADHFE1 D2HGDH UQCR10 MRPL24 AURKAIP1 SDHAF1 STYXL1 QDPR TST GTPBP3 TOP1MT BOK MTFR1 CISD1 SARS2 TMEM65 MRPS11 DBI MRPS21 ME2 FASN PPOX PARK7 NT5DC2 BCKDHB ACADM IDI1 MDH2 SFXN1 NDUFAF1 TIMM44 PPA2 CEP89 AGPAT4 SHMT2 NUDT8 COMTD1 MSRB2 SLC25A39 SPG7 ARF5 EXD2 MCL1 SLC25A46 ACP6 RPUSD4 UQCR11 SCO2 GPX1 OXR1 PNKD GLS2 PC BDH1 MFN2 FIS1 RFK MRPL18 ACSL6 TSPO LAP3

Column: mmc1.xlsx-Table_S7-Unnamed_2
Caption: Supplementary materials
Genes (169): ME2 ACSL6 AGPAT4 MRPS21 ABAT SLC25A48 AK4 CISD1 HTATIP2 MCCD1 COQ10B GTPBP3 RMND1 SCO2 CPT1C PGAM5 NDUFC2 OGDHL SAMM50 TMEM65 TIMMDC1 SLC25A25 TOMM6 TXNRD1 SPG7 NUDT8 PMPCA MTG1 UQCC4 AKR1B10 PNKD TMEM70 TIMM22 ISCU ATAD3A TRUB2 ECHDC1 UCP1 ACADVL NEU4 VARS2 MTFR1 TARS2 TOP1MT PHYH PGS1 RSAD1 ACACB PPOX CAT BAK1 MTHFD1L BNIP3 PARS2 PPA2 MRPL23 REXO2 DCAKD MRPS14 MTO1 RHOT2 MRPL34 SLC25A47 FAHD1 NDUFA13 AGK AKAP1 ACLY PDK4 SLC25A1 AURKAIP1 MTFMT PPTC7 OXNAD1 ACOT11 MRPL37 TSPO ACCS L2HGDH NME3 SPRYD4 MCL1 BLOC1S1 DCXR PARK7 SND1 MTIF3 ISOC2 GOT2 ARG2 GOLPH3 COX11 SPATA20 FBXL4 PPIF FXN NMNAT3 DNLZ SLC25A15 SLC25A10 PDHX IDE SLC25A24 ACOT7 SUCLA2 CBR3 COASY TRAP1 TXNRD2 IDI1 UQCR10 HSD17B8 SERHL2 MRPL42 SDSL C8orf82 ACSF2 GPX4 PDK2 ELAC2 RDH13 MRM1 CHCHD5 CBR4 ME3 SLC25A28 FARS2 TOMM7 DBI BIK TMEM177 TIMM50 COX16 MRPL44 NDUFA11 RPIA PINK1 ALKBH7 ETFA MRPL28 FASTK MRPL20 ACSF3 COX7A2L MRPL33 TIMM10 MFN2 CLPP MRPL36 MRPS6 ABHD11 MRPL10 COX4I1 CMC1 GPX1 MRPL9 FIS1 NDUFS6 HIBADH SARDH MRPL48 HAGH CLPB MCAT CYP11A1 ARF5 ACAD9 DLD CPOX

Column: mmc1.xlsx-Table_S8-Table_S8_Summary_data-level_Mendelian_randomization_analysis_for_association_between_mitochondrial_gene_expression_and_Inflammatory_bowel_disease_in_discovery_stage
Caption: Supplementary materials
Genes (67): HSPE1 UQCC1 OXNAD1 NT5DC2 RPUSD4 AGMAT BAD PRDX3 NARS2 MRPS33 DELE1 MTX1 PUSL1 GRPEL1 ACADM SLC25A26 STOM FDPS BCL2L11 NDUFA7 PLSCR3 ACAT1 ADCK2 CISD1 MRPL27 OXCT2 NDUFAF7 MRPL20 TMEM177 MARS2 SPIRE1 AGK ATAD3A TOP3A DHODH PARK7 MRPL23 FIS1 MRPL18 TARS2 MTARC2 MTFR1 MFN1 MRPS11 ATP5MC2 AKAP10 AARS2 SFXN4 LAP3 GATB BBC3 PLGRKT MTFMT FASTKD2 LETM2 ABHD11 DAP3 GCDH MTG2 SETD9 PDK1 ALAS1 GLDC NDUFV2 IMMP2L ATP5F1C NIT1

Column: mmc1.xlsx-Table_S9-Table_S9_Summary_data-level_Mendelian_randomization_analysis_for_association_between_mitochondrial_gene_expression_and_Inflammatory_bowel_disease_in_replicated_stage
Caption: Supplementary materials
Genes (149): PDE12 COX15 VDAC1 PPIF MRPS31 ACADVL RAB24 MRPS26 SLC25A35 BCL2L11 DCXR SPTLC2 SPATA20 ATP5F1E ACSS1 SELENOO MRPL23 FASTKD1 MRPL48 CARS2 PNPT1 COX7A2L MTHFD1L PMPCB NDUFC1 MRPS18A DARS2 UQCRC1 ATP5MC1 MRPL42 STOM DDX28 MRPS9 TIMM17A MRPL19 MRPL36 FARS2 COX5A MPC2 RHOT1 ABHD11 RMND1 ME2 NDUFB8 COQ10B MTG2 ATAD3B GFER TOMM7 IMMT TOMM20 MTFR1 COASY MRPS6 VDAC2 NLRX1 DAP3 TARS2 NDUFAF6 CPT1C NUDT2 ATAD3A MFN2 TFAM ALDH2 DMPK NDUFA12 TXNRD1 SMIM8 ATP5PO ATP23 NDUFV2 CLPB UQCR10 CPT1A LYPLAL1 RARS2 AK4 RHOT2 DLST FDPS FAM162A MPV17L2 SLC25A27 MRPL43 PDHB UQCC2 GPX1 PREPL YBEY MRPL34 ARF5 SURF1 BCL2 TWNK TSPO SDSL FDX1 HINT1 ME3 DUT ACSS3 CRLS1 NUDT19 UQCC3 MLYCD SLC25A28 MRPS23 AARS2 PIF1 ACADSB MRPL10 ECHS1 PMPCA PCBD2 PNKD TXN2 FTH1 NUDT6 SETD9 COA6 DMAC2L MRPL40 NDUFA5 SIRT4 CHCHD10 MRPL20 CBR4 NARS2 ADHFE1 MIPEP ACSL6 BCL2A1 ATP5MJ PUSL1 NDUFA13 SEPTIN4 IMMP2L TUFM CISD1 SLC25A30 MFN1 TDRKH CLPP NDUFAF2 MRPS24 MTRF1L NDUFA8 SLC25A19

Column: mmc1.xlsx-Table_S10-Table_S10_Summary_data-level_Mendelian_randomization_analysis_for_association_between_mitochondrial_gene_expression_and_Crohn_s_disease_in_discovery_stage
Caption: Supplementary materials
Genes (66): MTRF1 CBR4 MTX1 DMPK ATP5MC2 LRPPRC STARD7 TDRKH ACOT7 PARK7 CRAT TMEM177 COA5 PMPCA GSTZ1 GFM1 ARF5 MPC2 KYAT3 OXCT2 ATP23 MMUT FDPS RARS2 ACSL6 DMAC2L MTG2 DAP3 PNKD MRPL20 DIABLO LYRM1 MARS2 FASTKD2 MRPL27 COQ2 PRDX3 ACSS1 PDE12 SLC25A40 METTL8 AARS2 NIT1 MRPS33 CASP9 MRPS11 TSFM NUDT6 DNM1L RMND1 GCDH LACTB CPT1A UQCC3 CARS2 ATP5MK FHIT AFG1L ALAS1 CYB5B TIMM29 MFN1 STOM FPGS DELE1 MRPL9

Column: mmc1.xlsx-Table_S11-Table_S11_Summary_data-level_Mendelian_randomization_analysis_for_association_between_mitochondrial_gene_expression_and_Crohn_s_disease_in_replicated_stage
Caption: Supplementary materials
Genes (102): MICOS10 SELENOO DDX28 NDUFAF7 RARS2 TFAM FASTKD1 TMEM186 ETFDH BCL2 NUDT6 VDAC2 MIPEP MGST1 GFER MLYCD NLN MRPL34 PIF1 BCS1L ACSM1 BAD MPC2 ACOT2 ACADSB BCL2A1 PARK7 ATP5MK GATC PMPCA SLC25A36 COA5 SETD9 MRPS18A MRPS26 NDUFS1 ATAD3A DAP3 NME4 FECH CASP3 MRPL20 SLC25A32 PPM1K PDE12 COQ5 PTCD3 NUDT2 PHYH TRIAP1 CARS2 MRM2 CYC1 FASTKD4 LYRM7 DMAC2L LYPLAL1 CHCHD10 COQ10B CHCHD7 TOMM70 NDUFA8 SLC25A28 MRPS14 AGK PARS2 CASP8 GHITM NGRN GRSF1 AARS2 FDPS NDUFB10 CMC2 GPX1 OPA1 FBXL4 MTHFD2L ATAD3B SARDH COX15 MTG2 THG1L ALDH2 NDUFAF2 STOM PPIF NDUFS8 PRXL2A LACTB LYRM2 PYCR2 ATPAF2 MRPL37 STARD7 TUFM DMPK MRPL13 METTL8 ATP5F1E PDE2A SDHB

Column: mmc1.xlsx-Table_S12-Table_S12_Summary_data-level_Mendelian_randomization_analysis_for_association_between_mitochondrial_gene_expression_and_ulcerative_colitis_in_discovery_stage
Caption: Supplementary materials
Genes (65): SLC25A3 HSD17B8 MRPL18 COQ10A MTFMT BCL2L11 QDPR UQCC1 DMPK SLC25A26 ACADSB NARS2 TUFM FIS1 ACADS NDUFV2 DBI TARS2 CLYBL ABHD11 TOP3A GRPEL1 RMDN1 ATP5F1C TIMM13 TRIAP1 SLC25A11 GLDC L2HGDH TSPO GRHPR MRPL20 MTFR1 NDUFAF7 BCL2L2 PLGRKT MRPL23 MRPL58 GPX1 MTARC2 PMPCA CISD1 STOM ETHE1 RPUSD4 ME2 GATB SETD9 GLYCTK RHOT1 SDHAF1 COQ10B SFXN4 LETM2 LAP3 NT5DC2 ADCK2 IDE MTX1 PUSL1 COMTD1 DARS2 ACAT1 ACADM AUH

Column: mmc1.xlsx-Table_S13-Table_S13_Summary_data-level_Mendelian_randomization_analysis_for_association_between_mitochondrial_gene_expression_and_ulcerative_colitis_in_replicated_stage
Caption: Supplementary materials
Genes (141): CBR3 DGLUCY ACSS3 ACADSB SLC25A15 TARS2 CBR4 MRPS31 COX7A2L TCAIM ECHS1 PUSL1 BCL2L11 DCXR ABHD11 PDHB PTGES2 SOD1 ATAD3A SELENOO PMPCB MRPL28 NDUFAF1 DIABLO ACADVL FMC1 PPM1K CDK5RAP1 HDHD5 ATP5MC1 DAP3 BCL2L13 FARS2 TOMM7 MRPL20 PLPBP PREPL RPIA NDUFV2 ARF5 MTFR1 VDAC1 MTRF1L MRPL42 ANTKMT GPX1 MRPL36 TSPO TUFM AK4 ETFBKMT ATP5IF1 CISD1 SLC25A35 FDPS SUCLG1 PCBD2 NME3 NARS2 SLC25A27 MALSU1 SLC25A26 NDUFAF2 GOT2 MTHFD1L OCIAD2 C5orf63 DUT BCL2 MRPL23 ACAD9 MIEF1 UQCR10 MAIP1 UQCRC2 TFAM FAM185A MFN2 ATP23 ABCD2 NDUFA13 ME2 TRIAP1 PDK2 UCP3 NLRX1 MTARC2 FIS1 NUDT6 ATAD3B BLOC1S1 YBEY SLC25A30 SND1 MTCH2 UQCC2 ACSF3 COASY DMAC2L VARS2 ACACB NMNAT3 FDX1 CLPB GATB MRPS24 COX15 SLC25A19 IMMP2L STOM PMPCA DDX28 FAHD1 HADH SLC25A28 ATPSCKMT COX5A FAM162A DBI PNKD MRPL34 MRM3 TXNRD1 MRPL9 SLC25A32 ATP5PO CMC1 ME3 TDRKH AK3 ACSL6 SPTLC2 ACSS1 PPIF MIGA2 MARS2 MRPS6 RPUSD4 SURF1 PDK4 SMIM8

Column: mmc1.xlsx-Table_S14-Table_S14_Summary_data-level_Mendelian_randomization_analysis_for_association_between_mitochondrial_gene_encoded_protein_and_inflammatory_bowel_disease
Caption: Supplementary materials
Genes (23): PDK1 HTATIP2 HADH RMDN1 PTGES2 HEBP1 FIS1 SCO2 ACAA1 GSTZ1 ACADVL LDHB IDI1 ACADM GFER BOLA3 HINT1 SPATA20 PARK7 DARS2 NUDT2 MCEE ACAT1

Column: mmc1.xlsx-Table_S15-Table_S15_Summary_data-level_Mendelian_randomization_analysis_for_association_between_mitochondrial_gene_encoded_protein_and_Crohn_s_disease
Caption: Supplementary materials
Genes (15): CRAT CAT HINT1 TSTD1 GUK1 FABP1 ACAT1 HMGCS2 KYAT3 GSTZ1 NME4 PPA2 GFER PARK7 MCEE

Column: mmc1.xlsx-Table_S16-Table_S16_Summary_data-level_Mendelian_randomization_analysis_for_association_between_mitochondrial_gene_encoded_protein_and_ulcerative_colitis
Caption: Supplementary materials
Genes (21): PTGES2 ACADM QDPR FIS1 SNAP29 RMDN1 HADH IDI1 DBI GSTZ1 LDHB ACAA1 BOLA3 CBR3 ACAT1 HTATIP2 PDK1 ACADVL GRHPR SCO2 FAHD1
